Paper: PMC5297760
Gene lists read by software from the paper's tables and supplementary files (Rummagene). Names were converted to human gene symbols, whatever the organism studied; row order is not kept.

Column: ijms-18-00126.nxml--Cellular_Protein
Caption: to contextualize the significant changes in the amount/activity of some cellular proteins by Vpr (**Table 1**)  Cellular proteins modulated by Vpr protein. (+): activation/increase; (−): inhibition/decreaseANT+−HK1G6PDHGAPDHATRDCAF1NFAT+/−SLX4
Genes (6): ATR DCAF1 GAPDH H6PD HK1 SLX4
